Paper: PMC4094781
Source: Rummagene, which extracts columns of genes from supplementary tables. Genes are given as human symbols even where the study used another organism, and not in the table's order.

Column: 1471-2156-15-69-S1.docx-0-Table_1_List_of_SNPs_1
Caption: We tested **1**  Additional file 1: Table S1List of SNPs. Table S2. Associations between GWAS SNPs and T2D*. Table S3. Interaction between Carbohydrates and GWAS SNPS and T2D*. Table S4. Interaction between Fiber and GWAS SNPS and T2D*  Click here for file
Genes (9): CDKAL1 SLC30A8 PPARG FTO IGFBP2 THADA KCNQ1 TCF7L2 JAZF1

Column: 1471-2156-15-69-S1.docx-1-1
Genes (12): KCNQ1 THADA FTO ADAMTS9 JAZF1 NOTCH2 TCF7L2 CDKAL1 PPARG SLC30A8 CAMK1D IGF2BP2
